Source: Rummagene, which extracts columns of genes from supplementary tables. Genes are given as human symbols even where the study used another organism, and not in the table's order.

Genes (5): TOMM40, GCSAML, APOC1, AP1S1, NECTIN2
Column: fcag326_supplementary_data.pdf-9-Unnamed_12

Paper: PMC13550776
